Source: Rummagene, which extracts columns of genes from supplementary tables. Genes are given as human symbols even where the study used another organism, and not in the table's order.

Genes (855): LVRN MRPL3 NEBL PON2 DSC2 ADAMTS18 FSIP2 ANO1 ERLIN1 VPS13D VCPIP1 DNAI4 TTN CTSF CDK14 C4BPB TBC1D15 CADM1 CLK1 DNAH5 CANT1 MPZL2 EMC1 CASP8AP2 ACAP2 F11R GLTPD2 NFRKB PDGFC ERI2 DPP7 GGTLC1 GEN1 ANPEP MECOM LUZP2 CEACAM5 ACAT2 GCFC2 CCDC88C FGA MMRN2 NUP98 NGLY1 MRC1 VTN DHX57 MIA3 AADAC F2 ATAD3A SLC35G5 M6PR CDC23 SEL1L PLPPR4 NARF GOLM2 NTF4 TRMT10C B3GALT6 XRCC4 TENM1 OS9 A1BG SCNN1A ICAM3 TMOD1 CALR KCNMA1 P2RX4 SYDE2 COMP KNL1 CTSL POSTN CAPN10 TMEM87B CYP4F22 LAMC1 PPP1R9B LTV1 CYP3A43 CD44 ZZZ3 TOP2B FGG TMEM156 P2RX7 GZMH CTSD ITCH LAMP1 KDM3A UGT1A10 LRP6 RPN1 GGT7 NRCAM SND1 MYO1H MME ERLIN2 PRKCSH ARL17A ARSL LMAN2 BTN3A3 LRP8 HLA-DRB1 TFR2 ATP1B1 APMAP ENTPD1 CNTN2 STON1 PSMA3 USP37 MYH2 ATRX HCAR3 UBAC1 GGH CD163 ALPL GAA PIGB PROC NEB HAPLN4 PTPRO BPTF RGS16 RICTOR TKT ACP2 DOCK6 KNG1 C5 APCS RASGRF2 DLG4 NCSTN ALCAM MDC1 MIA2 TUFM HS3ST3A1 PLOD1 MXRA5 RGS22 ADAM10 INSR AHSG SORL1 TREX1 PHKB ADGRV1 RSPH10B FBN3 SYNGAP1 SERPINA1 DPEP1 ANKRD6 ATL3 VWF SQOR ADPRHL1 FKBP10 HSP90B1 PLD3 C8B PPT1 ATP6V1C2 SKI HSD11B1 FREM3 DNAH14 CFH PHTF1 SUMF1 FKBP9 ASAH1 THBS1 APOD ERAP2 CLU PKN2 ADGRG6 SRCIN1 PLOD3 LHX3 TMC5 TPP1 ZNF280D THOC1 LRIG1 ZNF728 COL14A1 STK25 CCP110 HPR AFM ZNF106 TSHZ3 SLMAP ITGB1 VNN1 RCN1 UTP25 CD63 FLT1 GPC3 MED1 TCF4 WDPCP KIAA1210 THY1 ADGRB3 TPR LGALS3BP AGBL3 CHST13 PPM1D SPG11 MAN1A1 U2SURP AEBP1 MAGEE1 LUZP4 FKBP15 MUC16 ATAD5 USP17L2 CP RELCH SLC46A1 SERPINA3 FCN3 PCDHA10 TP53TG5 VCAN KDR NPAS3 FGB MPO MED16 ABCA1 SHBG KLF10 FAP ADGRE3 IL4 CLPTM1L ZNF79 KBTBD12 ERO1A LDAF1 TMEFF1 NPTN DNAJB9 PITX2 COL3A1 CLN5 SMARCE1 LRP4 HEXA HLA-A NMT1 NACA2 USP9Y ANTXR1 SPTB APOH PRKD1 RBM28 CTSZ GALNT3 ITIH2 ENPP7 ST8SIA2 ZMYND11 MSH6 HRG ICOSLG ARHGAP42 CSDE1 CCDC40 CELSR1 ACTL6B CEACAM8 KIF21B POGLUT1 MID1 NCKAP5L ITGB6 EPN3 TNIP2 OLFML3 ANAPC4 TRPV3 PLA2G4F ARVCF EGFR MMP23B HLA-C ACE SORT1 ANGPTL6 AZGP1 QRFPR MFGE8 LOXHD1 RTF1 CDH5 SLC39A14 KDM6A POLR3A SH3PXD2A RCN3 ZNF383 DNAH1 SOD3 ANKHD1 CCL28 CFB ST6GAL2 CST8 SUN2 HRH2 PIKFYVE GLG1 TRAPPC8 PDE6C ECPAS C1QA NRAP SCARB2 ZNF473 MOXD1 ITGA5 CREG1 ADAMTSL4 AGBL2 BGN PRR14L TLL1 LAMA5 ZC3H13 NT5E MST1 UGT2B15 STX8 CADM2 WDR46 ZRANB3 MACROD2 ITGA6 HGSNAT EMILIN1 OTOP3 C2CD3 CHD6 LAMC2 LEMD3 WRN COL6A2 PXDN PTPRC CUL9 CLPTM1 STAB1 PECAM1 COPA BCHE TIE1 FMOD MAP3K21 ENPP1 PECR GALNT5 PLOD2 ADAMTS16 ITPR2 HPX KIF4B PCSK7 SERPINC1 VCL FAM171B MACF1 DDX27 TNC SIRPB1 CLUL1 HYDIN F2RL2 ZMYM3 NTM TRRAP IMPG1 ZNF181 UGT1A3 CALU DCN KTN1 SLCO1B3 ITGA9 LMF2 RIPOR2 NOMO2 RGPD8 ITGB2 CTSC PIGS PCNT ISG20L2 SMO BABAM1 PHYHIPL MAP3K20 CDH18 LRFN3 PPM1L SIGLEC9 SERPIND1 TEX264 CFHR1 SETBP1 CSF1 TMEM87A GNS TOR1AIP1 CASS4 C8A CLIP1 ZNF445 SSR2 PLBD1 SERPINF1 CA3 PON1 ERICH3 WIPI1 TFRC FOLR3 RABGAP1 PODN KCTD3 C9 DPY19L4 HLA-B ZYG11A DAB2 AGTR1 EPCAM LUM ADGRA3 POLA1 UGP2 CFHR3 CACNA1C PRG4 SMURF1 MTCL2 AOC3 TCEA3 FAM234A ST3GAL1 ABCB5 PRAG1 HSD17B12 IGF2R C1orf167 TNRC6C NRP1 A2M TINAGL1 P4HA1 MYH13 RTN3 LTBR SERPING1 LRRC8C BCAM TMEM245 IGF1R DGKK ICAM1 MSH5 ELANE DDB1 HP ITGAM NTN1 MEIOC ANKIB1 DSP GPC1 TIMP3 MAN2B2 VASN TOR1B ERG EHBP1L1 PPP2R3A ADAMTS20 DMAC2 CFHR5 UGT2B7 TRIP11 FNDC4 SEMA3G ADAP2 APOB ZNF189 HERC1 NRG2 CTNND2 NAA16 CRLF2 CLASP2 STARD8 ATRN CEACAM20 FGL2 TAMALIN RAD18 GPBP1L1 NCOR2 GLB1L3 ITPR1 ORM2 NFASC PRRX2 VWA3B DPP4 PLXNA1 FABP7 SYK TRAK1 CMYA5 SERPINA10 MYO1A HLA-DRA CHRND LRP1 SNAP91 DNA2 ADH4 ABCA13 ACTR8 TDRD6 USP5 NNT CTNND1 DNTTIP1 PLCB4 ORM1 STS EMB CEMIP2 VPS13C UNC80 CD36 GLT8D1 TM9SF3 NOL8 TM2D1 TRPM7 SRRM2 CACNA2D1 SRRM4 OXR1 DNAH3 GPAM NOMO1 RAPH1 ADGRL3 IQGAP1 RPN2 KCNA10 IFT38 TMTC3 JADE1 LGMN OLFML1 CD22 GRN DDX46 LTF PEX3 CD68 ITGA1 NSD1 FHAD1 PSAP CRELD2 ASPN SUMF2 MRC2 JCHAIN ADAMTS12 YWHAE LIPA RCC2 EDEM3 FOXN3 PZP CPVL GGT1 SAMD13 MAP4K4 CRNKL1 KCNH2 PTGFRN SURF6 NID2 HAGH COLGALT1 CPD ARSD TOR1AIP2 PON3 CES1 CLEC12A ITIH3 LMBRD1 CENPF IGSF8 MPP7 ABCA6 MICAL3 GPNMB DUS3L ZFP90 NSMCE1 SUN1 MYO18B EPX APLP2 USP34 CCDC144A ENPEP EPB41L4B TMEM131 BIVM MKRN2 AK9 GUSB TMED9 FAM151A ASGR1 CCDC18 MYH15 THBS2 ECM1 CERS4 RIF1 C4B CEND1 JMJD8 ZFAT LTN1 NAAA STOX2 DOT1L HFM1 TRAP1 MSANTD1 DSG2 WWC2 PLXNB1 IGF2BP1 SERPINB2 FGFR3 ZSCAN20 DVL3 ENTPD5 ELFN2 ADCY2 NDFIP2 LAMA4 ITGA3 SSR1 SUSD2 GARIN2 CDH2 NCOA1 COL6A3 NCKAP1 C1R GBA1 JAM3 KIT MED4 RBMY1F C4A OLFM1 MAGEB10 COL6A1 KLKB1 CD74 SGO2 C6 LAMB1 ATP7A CTSA VARS1 FRAS1 HYOU1 AGRN BRWD1 CDHR5 PHLDB2 PFKFB3 DUSP5 LAMB2 DPAGT1 TRDMT1 CDC50A GGNBP2 ARHGEF4 DIDO1 OR9K2 IQCE FCGRT ITGAV CYFIP2 TTC3 ECE1 MCCC1 ITGB7 LAMP2 CNDP1 LRG1 SCN7A TSPAN6 LEKR1 ANGPTL3 CFAP61 H6PD SLC7A1 CD180 UGT1A4 PTPRJ HS2ST1 KRT3 MAN2B1 TIMP1 C7 KIF2A CDHR2 GALNT1 DNAAF4 GOLGB1 PTPRF SEMA4C APPL2 CUL4B WDR24 SATB1 CDKL3 TF SDAD1 SEZ6L ASPH RPS6KC1 PDE4DIP ERVMER34-1 ATP1A2 MASP1 CEACAM1 EPB41 TNFRSF9 CD14 CERS2 PCDHAC1 GRIK1 GALNT17 RIC1 ETV7 KIF2C BLTP3A ITGB5 TSPAN8 ITGAX STOML3 C11orf24 NUMA1 MEIOB CD47 ZNF609 DIRAS3 FBN1 PPIL1 ZMYND8 TFPI PLPP2 HS3ST2 HSPG2 DISC1 BTD NUP210 STT3B SGCB FAM20A TIAM1 RFPL2 P4HA2 DLEC1 CFP SAP30BP STT3A SCHIP1 COL12A1 LRBA PLXNB2 FN1 MFAP4 CLTC PCLO PCYOX1 KIF26B TLR3 RHOBTB2 CCDC27 COLEC12 CHN2 C2orf15 ERCC5 CD302 IL7 CD276 OR10J1 HNRNPLL LRP1B TXNDC15 CFI C3 AGL C2 CSNK2A2IP MACO1 FIG4 OGN PRELP PBXIP1 LRRC32 TMEM8B ARHGEF19 HLA-DPB1 SORCS3 HOXD1 GLB1
Column: MOL2-16-2135-s001.xlsx-Table_S2-Unnamed_20
Caption: Click here for additional data file

Genes (204): STT3A GLG1 C4B PLOD1 COL12A1 CREG1 FGL2 MME AZGP1 APCS FBN1 CLU PON1 ACP2 SERPIND1 CD14 SUSD2 CPVL EPX IFT38 SCARB2 LGALS3BP HYOU1 HSD11B1 NPTN STT3B FGB ENTPD5 LAMC1 IGF2R CALU SERPINC1 C3 ENPP1 FMOD GRN CD36 LAMP1 ERO1A SSR2 GUSB ADAM10 JCHAIN BCHE EGFR ITGB1 DPP4 HLA-B GGTLC1 FKBP10 ASAH1 HP PSAP THY1 CPD UGT2B15 DPY19L4 PPT1 ORM1 NT5E ANGPTL6 CD63 GPNMB AOC3 RCN1 HRG SERPINA1 ERICH3 PCYOX1 FOLR3 PTPRC GGH APMAP COL14A1 VTN LAMP2 CEMIP2 ARSL HLA-A POSTN ECE1 VARS1 UGT1A4 HSPG2 LMAN2 CD276 PXDN ENPEP JMJD8 BTN3A3 OGN PROC ARHGAP42 NOMO1 PTGFRN RCN3 MFAP4 CFH LAMB2 EPN3 UGT1A3 LRP1 TNC DSC2 ORM2 CD47 ERLIN2 NSD1 FGG TFRC C6 COL6A3 VNN1 COL6A2 CEACAM5 PLXNB1 MXRA5 OS9 PPP2R3A CLK1 SERPING1 PLXNB2 DSG2 COMP LGMN CLPTM1L KTN1 M6PR INSR SEL1L PON3 APOH PON2 NID2 GALNT1 HLA-C ACE ITGA1 CD74 CES1 ADAP2 GAA COL6A1 ITGAM ANPEP TF COL3A1 ITGAV CACNA2D1 CLPTM1 FN1 CFHR1 MIA3 LMF2 HPR UGT2B7 MEIOB C7 TFR2 ALPL LAMA4 PLOD3 DCN AADAC CTSZ OLFML3 CERS2 CTSD HPX FKBP9 C8A BGN TOR1AIP2 F2 THBS1 ZNF473 NCOA1 C4A AHSG VCAN THBS2 ITIH3 MPO H6PD LUM TPP1 C1QA HLA-DRA NAAA C9 ALCAM EMC1 CDH2 CP FBN3 ITIH2 ASPN HNRNPLL EMILIN1 PLD3 CTSL APOB ITGB2 HSP90B1
Column: MOL2-16-2135-s001.xlsx-Table_S3-Unnamed_20
Caption: Click here for additional data file

Genes (34): JCHAIN OGN COL12A1 TNC FMOD FBN1 DCN CERS2 ENTPD5 AADAC COL14A1 LUM UGT2B15 COL3A1 HP FKBP10 THBS2 SERPINA1 MFAP4 THBS1 ARSL ASPN SUSD2 CEACAM5 UGT2B7 POSTN HSD11B1 OLFML3 CES1 VCAN BGN CD36 AHSG FN1
Column: MOL2-16-2135-s001.xlsx-Table_S4-Unnamed_1
Caption: Click here for additional data file

Genes (30): NSD1 BTN3A3 C8A ITIH3 COMP MEIOB CD47 THBS2 LAMC1 HPR VTN COL3A1 LAMP2 ITGAV DSG2 UGT1A4 LRP1 NCOA1 ZNF473 HRG UGT1A3 ITGAM PLOD1 CD63 THBS1 CLK1 ANPEP CLU CP HNRNPLL
Column: MOL2-16-2135-s001.xlsx-Table_S5-Unnamed_1
Caption: Click here for additional data file

Genes (36): C6 DSC2 NSD1 NCOA1 ITGA1 FN1 SERPINA1 ORM1 ALCAM TFRC LAMP2 TF ARHGAP42 MXRA5 THBS2 PROC VTN ENPP1 HNRNPLL HSPG2 HLA-C HPR RCN3 THBS1 SERPINC1 ITIH3 FMOD LUM LAMP1 SERPIND1 VCAN ITGAV CEACAM5 CLU EPN3 ADAP2
Column: MOL2-16-2135-s001.xlsx-Table_S6-Unnamed_1
Caption: Click here for additional data file

Paper: PMC9168967
